Paper: PMC9965082
Source: Rummagene, which extracts columns of genes from supplementary tables. Genes are given as human symbols even where the study used another organism, and not in the table's order.

Column: ijms-24-03562.nxml--Unnamed_1
Caption: score were identified by four centrality methods, with degree 10 as the cut-off criterion (**Table 3**)  Top 10 differentially expressed genes with their weight scores based on four centrality methodsNameRAC2SPI1STAT1PRKCEBAIAP2DLG4ADCY5S100A9CACNA1CFXR1
Genes (10): SAMD9L, HERC5, STAT1, XAF1, CXCL10, ISG15, OAS1, OAS3, OAS2, IFI44L

Column: ijms-24-03562.nxml--Unnamed_4
Genes (10): GBP5, LILRB2, S100A9, STAT1, S100A8, PRKCE, SPI1, CXCL10, TREM1, RAC2

Column: ijms-24-03562.nxml--Unnamed_7
Genes (10): STAT1, CXCL10, SPI1, SAMD9L, S100A9, OAS1, RAC2, OAS3, IFI44L, XAF1

Column: ijms-24-03562.nxml--Unnamed_10
Genes (10): PRKCE, ADCY5, S100A9, SPI1, DLG4, STAT1, BAIAP2, CACNA1C, RAC2, FXR1
